Paper: PMC10687456
Source: Rummagene, which extracts columns of genes from supplementary tables. Genes are given as human symbols even where the study used another organism, and not in the table's order.

Column: DataSheet_1.xlsx-Supplementary_file_1-Supplementary_file_1_Immune-related_genes
Caption: Click here for additional data file
Genes (1362): A2M ABCC4 ACKR1 ACKR3 ACO1 ACTA1 ACTG1 ACVR1B ACVR1C ACVR2A ACVR2B ACVRL1 ADA2 ADAR ADCYAP1R1 ADIPOQ ADIPOR1 ADIPOR2 ADM ADM2 ADRB1 ADRB2 ADRM1 AEN AGER AGRP AGT AGTR1 AGTR2 AHNAK AIMP1 AKT1 AKT2 AKT3 ALB AMBN AMELX AMH AMHR2 ANGPT1 ANGPT4 ANGPTL1 ANGPTL2 ANGPTL3 ANGPTL4 ANGPTL5 ANGPTL6 ANGPTL7 ANOS1 ANXA6 AP3B1 APLN APLNR APOBEC3A APOBEC3C APOBEC3F APOBEC3G APOBEC3H APOD APOH APOM AQP9 AR ARAF AREG ARG2 ARRB1 ARTN AVP AVPR1A AVPR1B AVPR2 AZGP1 AZU1 B2M BACH2 BCL10 BCL3 BDNF BECN1 BID BIRC5 BLNK BMP1 BMP10 BMP15 BMP2 BMP3 BMP4 BMP5 BMP6 BMP7 BMP8A BMP8B BMPR1A BMPR1B BMPR2 BPHL BPI BPIFA1 BPIFA2 BPIFA3 BPIFB1 BPIFB2 BPIFB3 BPIFB4 BPIFB6 BPIFC BRAF BRD8 BST2 BTC BTK C3 C3AR1 C5 C5AR1 C5AR2 C8G CACYBP CALCA CALCB CALCR CALCRL CALR CAMP CANX CARD11 CASP3 CAT CBL CBLB CBLC CCK CCL1 CCL11 CCL13 CCL14 CCL15 CCL16 CCL17 CCL18 CCL19 CCL2 CCL20 CCL21 CCL22 CCL23 CCL24 CCL25 CCL26 CCL27 CCL28 CCL3 CCL3L1 CCL3L3 CCL4 CCL4L1 CCL4L2 CCL5 CCL7 CCL8 CCN1 CCN2 CCR1 CCR10 CCR3 CCR4 CCR5 CCR6 CCR7 CCR8 CCR9 CCRL2 CD14 CD19 CD1A CD1B CD1C CD1D CD1E CD209 CD22 CD244 CD247 CD28 CD320 CD3D CD3E CD3G CD4 CD40 CD40LG CD48 CD70 CD72 CD74 CD79A CD79B CD81 CD86 CD8A CD8B CDC42 CDH1 CDK4 CDNF CELA1 CER1 CETP CGA CGB1 CGB2 CGB5 CGB7 CGB8 CHGA CHGB CHIT1 CHP2 CHUK CIITA CKLF CLCF1 CLDN4 CLEC11A CLEC4M CMA1 CMKLR1 CMTM1 CMTM2 CMTM3 CMTM4 CMTM5 CMTM6 CMTM7 CMTM8 CNTF CNTFR COLEC10 COLEC12 CORT CR2 CRABP1 CRABP2 CREB1 CRH CRHR1 CRHR2 CRIM1 CRIPTO CRIPTO3 CRLF1 CRLF2 CRLF3 CRP CSF1 CSF1R CSF2 CSF2RA CSF2RB CSF3 CSF3R CSH1 CSH2 CSHL1 CSK CSPG5 CSRP1 CST4 CTF1 CTLA4 CTSB CTSE CTSG CTSL CTSS CX3CL1 CX3CR1 CXCL1 CXCL10 CXCL11 CXCL12 CXCL13 CXCL14 CXCL16 CXCL17 CXCL2 CXCL3 CXCL5 CXCL6 CXCL8 CXCL9 CXCR2 CXCR3 CXCR4 CXCR5 CXCR6 CYBB CYLD CYSLTR1 CYSLTR2 DAXX DCD DCK DDX17 DEFA1 DEFA3 DEFA4 DEFA5 DEFA6 DEFB1 DEFB103A DEFB103B DEFB104A DEFB104B DEFB105A DEFB105B DEFB106A DEFB106B DEFB107A DEFB107B DEFB108B DEFB110 DEFB112 DEFB113 DEFB114 DEFB115 DEFB116 DEFB118 DEFB119 DEFB121 DEFB123 DEFB124 DEFB125 DEFB126 DEFB127 DEFB128 DEFB129 DEFB130A DEFB131A DEFB132 DEFB134 DEFB136 DEFB4B DES DHX58 DKK1 DLL4 DMBT1 DUOX1 DUOX2 EBI3 ECD ECPAS EDN1 EDN2 EDN3 EDNRA EDNRB EED EGF EGFR EIF2AK2 ELANE ELAVL1 ELN ENG EPGN EPO EPOR EPPIN ERAP1 ERAP2 EREG ESM1 ESR1 ESR2 ESRRA ESRRB ESRRG F2R F2RL1 FABP12 FABP2 FABP3 FABP4 FABP5 FABP6 FABP7 FABP9 FAM3B FAM3C FAM3D FAS FASLG FCER1G FCGR2B FCGR3A FCGR3B FCGRT FCN2 FGA FGF1 FGF10 FGF11 FGF12 FGF13 FGF14 FGF16 FGF17 FGF18 FGF19 FGF2 FGF20 FGF21 FGF22 FGF23 FGF3 FGF4 FGF5 FGF6 FGF7 FGF8 FGF9 FGFR1 FGFR2 FGFR3 FGFR4 FGFRL1 FGR FIGNL2 FLT1 FLT3 FLT3LG FLT4 FOS FPR1 FPR2 FSHB FSHR FURIN FYN GAL GALP GALR2 GALR3 GAST GBP2 GCG GCGR GDF1 GDF10 GDF11 GDF15 GDF2 GDF3 GDF5 GDF6 GDF7 GDF9 GDNF GFAP GH1 GH2 GHR GHRH GHRHR GHRL GHSR GIP GIPR GKN1 GLP1R GLP2R GMFB GMFG GNAI1 GNLY GNRH1 GNRH2 GNRHR GPER1 GPHA2 GPHB5 GPI GPR17 GPR32 GPR33 GRAP2 GRB2 GREM1 GREM2 GRK2 GRN GRP GSK3B GUCA2A GZMB HAMP HBEGF HCK HCST HDAC1 HDGF HDGFL3 HFE HGF HJV HLA-A HLA-B HLA-C HLA-DMA HLA-DMB HLA-DOA HLA-DOB HLA-DPA1 HLA-DPB1 HLA-DQA1 HLA-DQA2 HLA-DQB1 HLA-DRA HLA-DRB1 HLA-DRB3 HLA-DRB4 HLA-DRB5 HLA-E HLA-F HLA-G HMGB1 HMOX1 HNF4A HNF4G HRAS HRG HSP90AA1 HSP90AB1 HSPA1A HSPA1B HSPA1L HSPA2 HSPA4 HSPA5 HSPA6 HSPA8 HTN1 HTN3 HTR1A HTR3A HTR3B HTR3C HTR3D HTR3E IAPP ICAM1 ICAM2 ICOS IDO1 IFI30 IFIH1 IFITM1 IFNA1 IFNA10 IFNA13 IFNA14 IFNA16 IFNA17 IFNA2 IFNA21 IFNA4 IFNA5 IFNA6 IFNA7 IFNA8 IFNAR1 IFNAR2 IFNB1 IFNE IFNG IFNGR1 IFNGR2 IFNK IFNL1 IFNL2 IFNL3 IFNLR1 IFNW1 IGF1 IGF1R IGF2 IGF2R IGH IGK IGL IKBKB IKBKE IKBKG IL10 IL10RA IL10RB IL11 IL11RA IL12A IL12B IL12RB1 IL12RB2 IL13 IL13RA1 IL13RA2 IL15 IL15RA IL16 IL17A IL17B IL17C IL17D IL17F IL17RA IL17RB IL17RC IL17RD IL17RE IL18 IL18R1 IL18RAP IL19 IL1A IL1B IL1R1 IL1R2 IL1RAP IL1RN IL2 IL20 IL20RA IL20RB IL21 IL21R IL22 IL22RA1 IL22RA2 IL23A IL23R IL24 IL25 IL26 IL27 IL27RA IL2RA IL2RB IL2RG IL3 IL31 IL31RA IL32 IL33 IL33R IL34 IL36A IL36B IL36G IL36R IL36RN IL37 IL38 IL3RA IL4 IL4R IL5 IL5RA IL6 IL6R IL6ST IL7 IL7R IL9 IL9R ILK INHA INHBA INHBB INHBC INHBE INPP5D INS INS-IGF2 INSL3 INSL4 INSL5 INSL6 INSR IREB2 IRF1 IRF3 IRF5 IRF7 IRF9 ISG15 ISG20 ISG20L2 ITGAL ITGAV ITGB2 ITK JAG1 JAG2 JAK1 JAK2 JUN JUND KCNH2 KDR KIR2DL1 KIR2DL2 KIR2DL3 KIR2DL4 KIR2DL5A KIR2DS1 KIR2DS3 KIR2DS4 KIR2DS5 KIR3DL1 KIR3DL2 KIR3DL3 KITLG KL KLKB1 KLRC1 KLRC2 KLRC3 KLRC4 KLRD1 KLRK1 KNG1 KRAS LACRT LALBA LANCL1 LAT LBP LCK LCN1 LCN10 LCN12 LCN15 LCN2 LCN6 LCN8 LCN9 LCNL1 LCP2 LEAP2 LECT2 LEFTY1 LEFTY2 LEP LEPR LGMN LGR4 LGR5 LGR6 LHB LHCGR LIF LIFR LILRB3 LIMS1 LMBR1 LMBR1L LOC102723407 LOC102724971 LOC105379528 LPA LRP1 LRSAM1 LTA LTB LTB4R LTB4R2 LTBP1 LTBP2 LTBP3 LTBP4 LTBR LTF LYN LYZ MALT1 MANF MAP2K1 MAP2K2 MAP3K14 MAP3K8 MAPK1 MAPK14 MAPK3 MAPK8 MAPT MARCO MASP1 MASP2 MAVS MBL2 MC1R MC2R MC3R MC4R MCHR1 MCHR2 MDK MET MIA MICA MICB MIF MLN MLNR MMP12 MMP9 MPL MPO MR1 MSR1 MSTN MTNR1A MTNR1B MUC4 MUC5AC MX1 MX2 MYDGF NAMPT NCK1 NCK2 NCOR2 NCR1 NCR2 NCR3 NDP NDRG1 NEDD4 NENF NEO1 NFAT5 NFATC1 NFATC2 NFATC3 NFATC4 NFKB1 NFKBIA NFKBIB NFKBIE NFKBIZ NFYA NFYB NFYC NGF NGFR NLRX1 NMB NMBR NOD1 NOD2 NODAL NOS1 NOS2 NOX1 NOX3 NOX4 NOX5 NPFF NPPA NPPB NPPC NPR1 NPR3 NPY NR0B1 NR0B2 NR1D1 NR1D2 NR1H2 NR1H3 NR1H4 NR1I2 NR1I3 NR2C1 NR2C2 NR2E1 NR2E3 NR2F1 NR2F2 NR2F6 NR3C1 NR3C2 NR4A1 NR4A2 NR4A3 NR5A1 NR5A2 NR6A1 NRAS NRG1 NRG2 NRG3 NRG4 NRP1 NRP2 NRTN NTF3 NTF4 NTS NUDT6 OAS1 OASL OBP2A OBP2B OGFR OGN OLR1 OPRD1 OPRK1 OPRL1 OPRM1 ORM1 ORM2 OSGIN1 OSM OSMR OSTN OXT OXTR PAEP PAK1 PAK2 PAK3 PAK4 PAK5 PAK6 PCSK1 PCSK2 PDCD1 PDF PDGFA PDGFB PDGFC PDGFD PDGFRA PDGFRB PDGFRL PDIA2 PDIA3 PDK1 PDYN PENK PF4 PF4V1 PGC PGF PGLYRP1 PGLYRP2 PGLYRP3 PGLYRP4 PGR PGRMC2 PI15 PI3 PIK3CA PIK3CB PIK3CD PIK3CG PIK3R1 PIK3R2 PIK3R3 PIK3R5 PLA2G2A PLAAT4 PLAU PLAUR PLCG1 PLCG2 PLSCR1 PLTP PLXNA1 PLXNA2 PLXNA3 PLXNA4 PLXNB1 PLXNB2 PLXNB3 PLXNC1 PLXND1 PMCH PML PMP2 PNOC POMC PPARA PPARD PPARG PPBP PPIA PPP3CA PPP3CB PPP3CC PPP3R1 PPP3R2 PPP4C PPY PRDX1 PRDX2 PRF1 PRKCA PRKCB PRKCG PRKCQ PRL PRLH PRLHR PRLR PROC PROCR PROK1 PROK2 PRTN3 PSMB8 PSMC1 PSMC2 PSMC3 PSMC4 PSMC5 PSMC6 PSMD1 PSMD10 PSMD11 PSMD13 PSMD14 PSMD2 PSMD3 PSMD4 PSMD5 PSMD6 PSMD7 PSMD8 PSME1 PSME2 PSME3 PSPN PTAFR PTGDR PTGDR2 PTGDS PTGER1 PTGER2 PTGER3 PTGER4 PTGFR PTGS2 PTH PTH1R PTH2 PTH2R PTHLH PTK2 PTK2B PTN PTPN11 PTPN6 PTPRC PTX3 PYY QRFP R3HDML RABEP1 RABEP2 RAC1 RAC2 RAC3 RAET1E RAET1G RAET1L RAF1 RARA RARB RARG RASGRP1 RASGRP3 RBP1 RBP2 RBP4 RBP5 RBP7 REG1A REG3G RELA RELB RETN RETNLB RFX5 RFXANK RFXAP RHOA RIGI RLN1 RLN2 RLN3 RNASE2 RNASE3 RNASE7 RNASEL ROBO1 ROBO2 ROBO3 RORA RORB RORC RSAD2 RXFP1 RXFP2 RXFP3 RXRA RXRB RXRG S100A1 S100A10 S100A11 S100A12 S100A13 S100A14 S100A16 S100A2 S100A3 S100A5 S100A6 S100A7 S100A7A S100A8 S100A9 S100B S100G S100P S100Z S1PR1 S1PR2 SAA1 SAA2 SBDS SCG2 SCGB3A1 SCT SCTR SDC1 SDC2 SDC3 SDC4 SECTM1 SEMA3A SEMA3B SEMA3C SEMA3D SEMA3E SEMA3F SEMA3G SEMA4A SEMA4B SEMA4C SEMA4D SEMA4F SEMA4G SEMA5A SEMA5B SEMA6A SEMA6B SEMA6C SEMA6D SEMA7A SEMG1 SEMG2 SERPINA3 SERPIND1 SFTPA1 SFTPA2 SFTPD SH2D1A SH2D1B SH3BP2 SHC1 SHC2 SHC3 SHC4 SKIC2 SLC10A2 SLC11A1 SLC22A17 SLC29A3 SLC40A1 SLIT1 SLIT2 SLPI SLURP1 SOCS1 SOCS3 SOD1 SORT1 SOS1 SOS2 SP1 SPAG11A SPAG11B SPINK5 SPP1 SRC SST SSTR1 SSTR2 SSTR5 STAB2 STAT1 STAT3 STC1 STC2 STING1 SYK SYTL1 TAC1 TACR1 TAFA1 TAFA2 TAFA3 TAFA4 TAFA5 TANK TAP1 TAP2 TAPBP TAPBPL TBK1 TCF7L2 TCHHL1 TEC TEK TFR2 TFRC TG TGFA TGFB1 TGFB2 TGFB3 TGFBR1 TGFBR2 TGFBR3 THBS1 THPO THRA THRB TIE1 TINAGL1 TK2 TKFC TLR1 TLR2 TLR3 TLR4 TLR7 TLR8 TMPRSS6 TMSB10 TMSB15A TMSB15B TMSB4X TMSB4Y TNC TNF TNFAIP3 TNFRSF10A TNFRSF10B TNFRSF10C TNFRSF10D TNFRSF11A TNFRSF11B TNFRSF12A TNFRSF13B TNFRSF13C TNFRSF14 TNFRSF17 TNFRSF18 TNFRSF19 TNFRSF1A TNFRSF1B TNFRSF21 TNFRSF25 TNFRSF4 TNFRSF6B TNFRSF8 TNFRSF9 TNFSF10 TNFSF11 TNFSF12 TNFSF13 TNFSF13B TNFSF14 TNFSF15 TNFSF18 TNFSF4 TNFSF8 TNFSF9 TOR2A TPM2 TPT1 TRAF3 TRH TRHR TRIM22 TRIM27 TRIM5 TRPC4AP TSHB TSHR TSLP TUBB3 TXK TXLNA TYK2 TYMP TYROBP UBR1 UBXN1 UCN UCN2 UCN3 ULBP1 ULBP2 ULBP3 UMODL1 UNC93B1 UTS2 UTS2B VAV1 VAV2 VAV3 VCAM1 VDR VEGFA VEGFB VEGFC VEGFD VGF VIM VIP VIPR1 VIPR2 VTN WFDC2 WFIKKN1 WNT5A XCL1 XCL2 XCR1 ZAP70 ZC3HAV1 ZC3HAV1L ZYX

Column: DataSheet_2.xlsx-Supplementary_file_3-Supplementary_file_2_647_DEGs_of_GSE141549_dataset
Caption: Click here for additional data file
Genes (635): A2M ABCA6 ABCA8 ABCA9 ABHD17C ABI3BP ACACB ACKR1 ACOX2 ACP3 ACSL5 ACTA2 ACTG2 ADAMTS1 ADAMTS4 ADAMTS9 ADAMTSL2 ADGRF5 ADH1A ADH1B AEBP1 AGR2 AGTR1 AKAP12 ALDH1A2 ALDH3B2 ANAPC4 ANKDD1A ANO6 ANTXR2 AOC3 AOX1 AP1M2 APCDD1 APCDD1L APOLD1 AQP1 ARHGEF16 ARHGEF6 ASF1B ASPM ASPN ASRGL1 ATP1A2 ATP6V1C2 ATP8B3 AURKA AURKB BAIAP2L2 BGN BHLHE22 BNC2 BPIFB1 BSPRY BST2 C11orf96 C19orf33 C1QA C1QB C1QC C1QTNF5 C1S C1orf162 C3 C3orf70 C4BPA C6orf141 C7 C9orf152 CACNA1H CALD1 CAPS CASQ2 CAV1 CAV2 CAVIN1 CAVIN2 CBX7 CCDC178 CCDC3 CCDC80 CCL14 CCL19 CCL2 CCL21 CCN1 CCN2 CCN5 CCNA2 CCNB2 CD163 CD24 CD302 CD47 CD74 CD93 CDC20 CDC50B CDCA5 CDCA7 CDCP1 CDH3 CDH5 CDK1 CDS1 CEACAM1 CEBPA CEBPD CENPA CENPF CENPM CEP55 CFB CFD CFH CGN CH25H CHRDL2 CITED4 CKS2 CLDN1 CLDN10 CLDN11 CLDN3 CLDN5 CNDP2 CNN1 CNOT11 COBL COBLL1 COL10A1 COL14A1 COL16A1 COL7A1 COL8A1 COL8A2 COMP CORO1C COXFA4L2 CPA3 CPE CPED1 CPVL CPXM2 CRB3 CRYAB CSF1R CSPG4 CSRP1 CST1 CTSF CTSG CTSV CWH43 CXCL12 CXCL2 CYBRD1 CYGB CYP2J2 CYP4F12 DACT2 DACT3 DDIT4L DEFB1 DEPP1 DES DIO2 DIRAS3 DKK3 DLGAP5 DLX5 DNAJC22 DOCK11 DPT DPYSL3 DTNA DUOX1 DUOXA1 DUSP1 DUSP5 E2F2 EBF3 ECRG4 EDN3 EGR1 EGR2 EHF ELAPOR1 ELF3 EMCN EMID1 ENO2 ENPP3 EPAS1 EPCAM EPHA1 ERBB3 ESR1 F2RL1 FABP4 FAM107A FAM174B FBXO32 FCN1 FGL2 FHL1 FIBIN FILIP1L FLNA FLNC FMO1 FMO2 FMOD FOLR2 FOS FOSB FOXC1 FOXF1 FOXJ1 FOXL2 FOXL2NB FRZB FST FSTL3 FXYD6 FZD4 FZD7 GABRP GADD45B GALNT15 GALNT18 GALNT4 GAS1 GAS6 GATA2 GCNT3 GEM GFPT2 GHR GIMAP1-GIMAP5 GIMAP4 GIMAP8 GINS2 GINS3 GJB1 GLS GLT8D2 GNLY GPAT3 GPC3 GPIHBP1 GPNMB GPR160 GPR183 GPT2 GREM1 GRHL2 GSN GSTM3 GSTM5 GSTO2 GZMA H4C12 HAND1 HDC HEG1 HERC5 HGD HLA-DOA HLA-DPA1 HLA-DQA1 HLA-DQB1 HLA-DRA HLA-DRB1 HLA-DRB3 HMGB3 HMMR HOMER2 HOOK1 HOXA11 HOXA9 HOXB5 HOXB7 HOXB8 HOXC6 HOXC8 HP HSD11B2 HSD17B2 HSD17B6 HSPA6 HSPB2 HSPB6 HSPB8 IDO1 IGFBP5 IGFBP6 IGSF9B IHH IL20RA IL2RB IL6 IL7R ILDR1 INMT IRAK3 IRX3 ISL1 ITGA11 ITGA5 ITGB1BP2 ITM2A ITPR1 JAM2 JAML KCNMB1 KCTD12 KCTD14 KIAA1210 KIF11 KIF20A KIR2DL3 KIR2DL4 KLF2 KLF9 KLK4 KMO KRT19 KRT8 KRTCAP3 LAG3 LAMA4 LAMC2 LAMC3 LAMP5 LAPTM5 LEFTY2 LEP LHFPL6 LIMS1 LIMS2 LIMS3 LMCD1 LMOD1 LPP LRATD2 LRP1 LRRC26 LTBP2 LY96 LYSMD2 LYVE1 LYZ MAL2 MAMDC2 MAN1C1 MAP7 MAPK13 MARCKSL1 MATN2 MB21D2 MCUB MEDAG MEF2C MELK MFAP4 MFAP5 MGARP MGP MKX MMP11 MMP23B MN1 MOGAT1 MPDZ MPZL2 MRGPRF MS4A6A MS4A7 MS4A8 MSRB3 MSX1 MSX2 MT1F MT1G MTURN MUC1 MUSTN1 MXRA5 MYH11 MYL9 MYLK MYO5C MYOM1 MYOZ3 NCAPD3 NCAPG NCS1 NDP NEXN NFIX NGF NIBAN1 NKD2 NKG7 NKX3-2 NNMT NR4A2 NTM NTRK2 NUAK1 NUSAP1 OCIAD2 OLFML1 OLFML2A OMD OPN3 OPTN ORM1 ORM2 OSR1 OVOL2 PAEP PAPSS1 PAQR4 PAX8 PBK PBX3 PCOLCE2 PCP4 PDE1B PDE2A PDE7B PDGFD PDGFRL PDK4 PDLIM3 PDZRN4 PECAM1 PERP PGM5 PGR PHLDB2 PHYHIPL PI16 PIERCE1 PIGR PLA2G10 PLA2G2A PLA2G5 PLA2G7 PLAC9 PLBD1 PLCH1 PLEKHA4 PLEKHH1 PLIN4 PLLP PLPP2 PLSCR4 PLVAP PMP22 PNOC POC1B PODN POPDC2 PPM1H PPP1R3C PRELP PRG4 PRKX PRNP PROM1 PROS1 PRPH PRRT2 PRSS16 PRSS8 PTGFR PTGIS PTPN3 PTTG1 RAB25 RAB9B RAP1GAP RARRES1 RARRES2 RASD1 RASEF RASSF7 RBPMS2 REEP1 RELN RENBP RERG RERGL RGS1 RGS2 RGS5 RHEX RHPN2 RIMS3 RNASE1 RNASE4 RNASET2 ROBO3 RORB RSPO3 RXFP1 S1PR1 SACK1H SAPCD2 SCG2 SCGB1D2 SCGB1D4 SCGB2A1 SCGB2A2 SCNN1A SCRG1 SELE SELENOM SELP SEMA3C SERINC2 SERPINA3 SERPINA5 SERPINE1 SERPINE2 SERPINF1 SFN SFRP2 SGCA SGCE SH3D19 SHANK3 SIRPA SIX4 SLC15A3 SLC19A3 SLC1A1 SLC25A10 SLC25A15 SLC2A1 SLC2A3 SLC30A2 SLC39A6 SLC3A1 SLC44A4 SLC7A1 SLC9A9 SLCO2A1 SLCO2B1 SLIT2 SLIT3 SLMAP SLPI SMOC2 SMTN SNAP25 SOCS3 SOD3 SORBS1 SORCS2 SOX17 SPARCL1 SPINT2 SPP1 SRGN SRPX SSPN ST14 ST6GALNAC1 STAT5A STEAP2 STOM STRA6 STX18 STX19 STXBP2 SULF1 SYNC SYNE4 SYNM TACC1 TCEAL2 TCF21 TCN1 TENT5A TENT5B TFCP2L1 TGFB3 TGFBR2 TGFBR3 THBS1 THBS2 THBS4 TIMELESS TIPE3 TJP3 TK1 TLCD1 TMC4 TMEM125 TMEM176A TMEM238 TMEM47 TMSB15A TNFSF13B TOP2A TPSAB1 TRH TRIL TRPV2 TSC22D3 TSPAN1 TSPAN13 TSPAN18 TSPAN7 TYMS UCP2 UGT2B11 UGT2B7 UGT8 VIP VNN1 VSIG2 VTCN1 VWC2 WNT5A WWC1 XPR1 ZBTB16 ZFHX4 ZFP36 ZFPM2

Column: DataSheet_3.xlsx-Supplementary_file_2-Supplementary_file_3_281_genes_within_magenta_module
Caption: Click here for additional data file
Genes (398): ABLIM2 ACACB ACKR1 ACSM3 ACVRL1 ADAMTS9 ADAMTSL2 ADGRF5 ADH1A ADH1B ADH1C ADRB2 AEBP1 ALDH2 ALDOC AMD1 APLNR AQP1 ARAP3 ARF4 ARHGAP31 ARHGEF4 ART5 ASPA ASTN1 ATOSA ATP6V1B1 B4GAT1 BBOF1 BCL6B BET1 BGN BKGD BRF2 BST2 BTBD3 C1QTNF3 C1QTNF5 C1orf198 C1orf54 C7 CACYBP CADM3 CALHM2 CAMK1 CASZ1 CCDC178 CCDC3 CCDC80 CCL19 CCL21 CCM2L CCN5 CCT6A CD2AP CD40 CD93 CD99L2 CDC42EP5 CDH23 CDH5 CERCAM CFH CILP2 CLCNKA CLDN1 CLDN11 CLDN15 CLDN5 CLEC14A CLEC1A CLIC6 CMTM6 CMYA5 CNRIP1 COL10A1 COL6A1 COL6A2 COL8A1 COL8A2 COLGALT2 COQ8A COX4I2 COXFA4L2 CPB1 CPE CPLX1 CTHRC1 CTIF CTSF CTSK CX3CL1 CXCL12 CYGB CYP26B1 CYP4F12 CYTL1 CYYR1 DCLK1 DCPH1 DDIT4L DLG4 DMWD DNAJB11 DPT DTX3 EBF1 EBF2 EBF3 EEF1E1 EFEMP2 EFNB1 EGFL7 EMCN EMILIN1 ETNK1 FABP4 FAM107A FAM110D FAM180A FAM180B FAM241A FBXL7 FHL5 FIBIN FMO1 FMO2 FMOD FNDC1 FOXC1 FOXL2NB FXYD1 FZD1 FZD3 FZD4 GAL3ST4 GALNT18 GAS6 GATA5 GBP4 GDF6 GFPT1 GGT5 GHR GIMAP1-GIMAP5 GIMAP6 GLI2 GNG7 GON7 GPC3 GPIHBP1 GPRASP2 GSKIP GSN GSTM5 GTF2I GYPC HCFC1R1 HEG1 HES6 HIF1A HIGD1A HIGD1B HNRNPK HOXA4 HOXC4 HOXC6 HOXC8 HOXC9 HOXD11 HRC HSD11B1 HSD17B14 HSPA12B HSPB2 HTRA1 ICAM2 IFIT2 IFITM1 IGFBP5 IGFBP6 IL11RA IL17D IL34 INKA1 INMT IRF2BP2 ISM1 ITGA11 ITGA8 ITM2A JADE2 JAG1 JAG2 JAM2 JPH1 JPH4 KANK4 KBTBD11 KCNAB1 KLF2 KLHL4 KRT222 LAG3 LAMB2 LCN6 LDAF1 LDB2 LEO1 LIMS1 LRP1 LTBP2 LXN LYPLA1 LYRM2 LYRM9 LZTS1 MALL MAN1C1 MATN3 MB21D2 MEOX2 MGARP MIX23 MMP23B MMP28 MN1 MRC2 MSC MUSTN1 MX1 MYH10 MYO1C MYO6 MYOZ3 NAALADL1 NDFIP2 NDN NFIX NGF NGFR NKD2 NOTCH3 NOTCH4 NPY1R NR2F1 NTM NUAK1 NUS1 OLFML1 OLFML3 OSR1 OSTC OSTF1 P3H3 PAK1IP1 PALM PCOLCE2 PDE1B PDE2A PDE7B PDGFRL PDIA6 PDZD8 PECAM1 PGK1 PI16 PI4K2B PKNOX2 PLA2G2A PLAC9 PLCL2 PLEKHA4 PLEKHA6 PLIN4 PLPP7 PLS1 PLVAP PODN POMGNT2 PON2 PON3 PPP1R16B PRKCH PROCR PRPS2 PRRX2 PRSS35 PSMC4 PSMD14 PSME4 PTGES PTGFR PTGIS PTPRB QPCT RARRES2 RASA4B RASL11A RELN RERGL RIPK2 ROBO3 ROBO4 RRAS2 RSPO1 RSPO3 RUNX1 RUSC2 S1PR1 SCARF2 SCG2 SCN2B SCN4B SCNN1D SCYL2 SEC11C SELP SEMA3C SERPINF1 SERPINF2 SFRP2 SH3GL2 SHANK3 SHC3 SLC33A1 SLC35A3 SLC37A3 SLC39A6 SLC6A8 SLCO2A1 SLIT3 SMOC2 SMS SNCG SNTA1 SORCS2 SOX18 SPARC SPTBN1 SRL SRPX SSC5D ST6GALNAC6 STARD8 STAT5A STEAP1 SULT1A3 SYDE1 SYNE3 SYTL4 TAMALIN TCF21 TDRD10 TEF TFAP2C TGFB3 TGFBR2 THRA THSD7B THY1 TIE1 TIMP1 TINAGL1 TMED7 TMEM130 TMEM165 TMEM260 TMEM88 TNNT3 TOM1L1 TRANK1 TRIL TSPAN7 TTPAL TVP23C-CDRT4 TXK TXN UBA7 VAMP5 VASH2 VCAM1 VIPR2 VSNL1 VTN VWCE VWF WNT5A WTIP XPNPEP2 YPEL4 ZFAND6 ZFPM2 ZNF165 ZNF195 ZNF217 ZNF366 ZNF827
